Paper: PMC7385972
Gene lists read by software from the paper's tables and supplementary files (Rummagene). Names were converted to human gene symbols, whatever the organism studied; row order is not kept.

Column: 12864_2020_6882_MOESM5_ESM.xlsx-Table_S5-Unnamed_1
Caption: the DEGs between the two groups, we again used EdgeR with adjusted P < 0.0**5**  Additional file 5 Table S5. Significantly down -regulated genes with a fold-change < − 1.5 in GNRH1 compared to AVT treated hens (i.e. with versus without cuticle)
Genes (95): RGS1, CYP26A1, CISH, CEMIP, ZC3HAV1, SPRY2, DUSP4, PENK, TULP1, MXD4, ACSM4, FOS, ARC, TIPARP, IL10RA, TNFRSF6B, CCSAP, SOCS1, KLF2, PCDH17, APOLD1, MKX, RCAN1, MCHR2, ANKRD1, SOCS3, RRAD, DUSP1, CCN1, ADAMTS1, DUSP6, P2RY10, GAL3ST2, GJB1, BPIFB3, GNG4, ERRFI1, BTNL2, HK2, NEXN, ATF3, JUN, LYPD2, IL1R2, DUSP8, ZPLD1, NPTX1, DIPK1C, SERPINB2, PDILT, SPP1, NYAP2, EGR1, ENC1, EGR4, CH25H, REG4, TRIM29, GCNT7, THBS1, ETV4, POMC, NR4A3, HSPA2, CHAC1, NPY5R, MYCL, PDK4, CCK, DUSP5, ATP12A, DPEP1, PAPSS2, NANOG, GRID1, CRISP1, SLC30A10, SMYD1, NEU4, KCNJ11, SETBP1, CCN2, TP53INP1, TXK, PHLDA2, ELOVL3, HBEGF, CCNE2, RBM24, HSPB9, EPHA2, PRKG2, EDA2R, MCM10, KLF6

Column: 12864_2020_6882_MOESM4_ESM.xlsx-Table_S4-Unnamed_1
Caption: group resulting in 8 GNRH1 and 7 AVT biological replicates of “clean” data totalling 129,731,2**4**  Additional file 4 Table S4. Significantly up-regulated genes with a fold-change > 1.5 in GNRH1 compared to AVT treated hens (i.e. with versus without cuticle)
Genes (39): WNT9A, CSPG5, SLCO4A1, P2RY4, SLC5A3, HABP2, CNGB1, ASPNAT, IGFN1, AJAP1, ARHGAP25, CELF5, NRXN3, TFF2, PTX3, TNFSF10, LZTS1, CRHBP, NKX6-3, GPM6A, TMEM132D, TMEM233, CRYBA2, CGA, NTN3, KLB, SLC13A5, HES5, MANSC4, GPR39, SLC18A2, C8A, STAC, CAPN9, FAIM2, VANGL2, ATP7B, FRMD1, NKAIN3

Column: 12864_2020_6882_MOESM6_ESM.xls-Table_S6-Unnamed_1
Caption: on exon-exon spans when possible for some of the differentially expressed genes (Additional file **6**)  Additional file 6 Table S6. Gene names, abbreviations and primers used in RT-qPCR
Genes (13): NR4A3, FOS, CRY2, HSPB9, SPP1, HBEGF, GKN2, PER2, JUN, REG4, CRY1, TNFSF10, THBS1

Column: 12864_2020_Article_6882.nxml--Gene_name
Caption: In the uterus, the 30 genes with the highest expression are detailed in Table **1**  Profile of the thirty top expressed genes (log CPM > 11) across experiment 1 and 2MEPECOX1WAPRARRES1COX3COX2BPIFB3CYTBATP6ND5EEF1A1ATP1A1ND4ND1ND2ACTBGAPDHFN1CALBACTG1RAP2BEIF4A2UBBIGLL1HSPA8RASD1EIF4G2LDHB
Genes (27): MT-ND2, MT-ATP6, HSPA8, FN1, RAP2B, MT-CO3, ACTB, ACTG1, RARRES1, MT-CO2, CALB1, ATP1A1, MEPE, EIF4A2, MT-CYB, MT-ND4, MT-CO1, MT-ND1, EEF1A1, RASD1, MT-ND5, EIF4G2, UBB, GAPDH, BPIFB3, LDHB, IGLL1
